Paper: PMC7137451
Source: Rummagene, which extracts columns of genes from supplementary tables. Genes are given as human symbols even where the study used another organism, and not in the table's order.

Column: 12885_2020_6785_MOESM2_ESM.xlsx-Table_S1-Table_S1_Design_of_the_PATH_panel; 12885_2020_Article_6785.nxml--Mutation_analysis
Caption: sites in 29 genes were selected for mutational analyses. For gene amplifications at least **1**  Additional file 2:. This files contains supplementary Table 1–8
Genes (33): ROS1, MAP2K1, RAF1, IDH2, PIK3CA, DDR2, AKT2, AKT3, EGFR, FGFR2, HRAS, ALK, PDGFRA, FGFR1, ERBB2, FGFR3, KIT, ARAF, TP53, MDM2, GNAQ, AKT1, IDH1, GNAS, MET, KRAS, GNA11, NRAS, JAK2, POLE, BRAF, MTOR, PTEN

Column: 12885_2020_6785_MOESM2_ESM.xlsx-Table_S6-Unnamed_3
Caption: sites in 29 genes were selected for mutational analyses. For gene amplifications at least **1**  Additional file 2:. This files contains supplementary Table 1–8
Genes (8): BRAF, ERBB2, KRAS, MDM2, PIK3CA, EGFR, FGFR1, MET

Column: 12885_2020_6785_MOESM2_ESM.xlsx-Table_S7-Unnamed_10
Caption: sites in 29 genes were selected for mutational analyses. For gene amplifications at least **1**  Additional file 2:. This files contains supplementary Table 1–8
Genes (12): FGFR3, PDGFRA, KIT, BRAF, FGFR1, EGFR, MET, KRAS, MDM2, ERBB2, FGFR2, PIK3CA

Column: 12885_2020_6785_MOESM2_ESM.xlsx-Table_S7-Unnamed_22
Caption: sites in 29 genes were selected for mutational analyses. For gene amplifications at least **1**  Additional file 2:. This files contains supplementary Table 1–8
Genes (25): AKT3, KIT, ERBB2, POLE, NRAS, PTEN, ALK, AKT2, MET, BRAF, EGFR, PIK3CA, PDGFRA, AKT1, TP53, DDR2, GNA11, ROS1, MAP2K1, IDH2, IDH1, HRAS, KRAS, GNAS, GNAQ

Column: 12885_2020_6785_MOESM2_ESM.xlsx-Table_S7-Unnamed_27
Caption: sites in 29 genes were selected for mutational analyses. For gene amplifications at least **1**  Additional file 2:. This files contains supplementary Table 1–8
Genes (24): NRAS, MTOR, HRAS, FGFR3, ALK, JAK2, AKT3, PTEN, MAP2K1, IDH1, DDR2, RAF1, EGFR, MET, TP53, BRAF, ROS1, ARAF, PDGFRA, ERBB2, PIK3CA, KRAS, GNAS, KIT

Column: 12885_2020_6785_MOESM2_ESM.xlsx-Table_S7-Unnamed_32
Caption: sites in 29 genes were selected for mutational analyses. For gene amplifications at least **1**  Additional file 2:. This files contains supplementary Table 1–8
Genes (13): KRAS, AKT2, ROS1, GNAS, TP53, EGFR, PIK3CA, KIT, PDGFRA, MAP2K1, DDR2, PTEN, RAF1

Column: 12885_2020_6785_MOESM2_ESM.xlsx-Table_S7-Unnamed_37
Caption: sites in 29 genes were selected for mutational analyses. For gene amplifications at least **1**  Additional file 2:. This files contains supplementary Table 1–8
Genes (6): PIK3CA, ROS1, PTEN, IDH1, MAP2K1, TP53

Column: 12885_2020_Article_6785.nxml--Amplification_analysis
Caption: occurrence, predictive value, and clinical consequences guided the selection of a sequencing panel encompassing **1**  PATH panelALKBRAFEGFRERBB2FGFR1FGFR2FGFR3KITKRASMDM2METPDGFRAPIK3CA
Genes (13): PIK3CA, KRAS, BRAF, ALK, FGFR1, FGFR2, KIT, MDM2, EGFR, PDGFRA, ERBB2, MET, FGFR3
